Paper: PMC9041804 (part 2 of 2)
Source: Rummagene, which extracts columns of genes from supplementary tables. Genes are given as human symbols even where the study used another organism, and not in the table's order.

Column: pone.0263171.s008.xlsx-Sheet1-Unnamed_50
Caption: identifying fewer number of genes (Table 6). More details are shown in S3 Fig, **S5**  Genes sorted by SDBE algorithm in descending order (Pre_SDBE).(XLSX)  Click here for additional data file
Genes (44): DDX49 LRRC14 NYNRIN PPAT TSHZ2 CACHD1 GABRD SMG9 SLC51B SPC24 CDK5RAP1 PYGO2 ANGPT1 CDKN3 TTC28 CAVIN2 UBE2T CAV1 DCTN2 IQGAP3 LRFN1 DLX2 SLC19A1 RS1 CA7 TRIP13 MTHFD1L OIT3 NR5A2 CD300LG PPOX SERTM1 FMO2 FCN2 PLVAP MSTO1 MYBL2 GDF2 SPAAR CGREF1 ARHGEF39 NR2C2AP HJURP GSTM3

Column: pone.0263171.s008.xlsx-Sheet1-Unnamed_51
Caption: identifying fewer number of genes (Table 6). More details are shown in S3 Fig, **S5**  Genes sorted by SDBE algorithm in descending order (Pre_SDBE).(XLSX)  Click here for additional data file
Genes (36): HPN COL10A1 COLEC10 PRR36 GPM6A CGREF1 PLVAP SLC19A1 TNNC1 RSPO1 TRIP13 DLX1 PALMD RACGAP1 PPAT PIK3C2G LIFR FCN2 ARHGEF26 CDK1 LRRC14 RS1 CDK5RAP1 ADAMDEC1 CAVIN2 CEP131 SLC45A2 KIF2C C8orf33 SBK1 MCF2 NKX2-3 DCTN2 SLC38A6 AGER PYGO2

Column: pone.0263171.s008.xlsx-Sheet1-Unnamed_52
Caption: identifying fewer number of genes (Table 6). More details are shown in S3 Fig, **S5**  Genes sorted by SDBE algorithm in descending order (Pre_SDBE).(XLSX)  Click here for additional data file
Genes (37): C8orf88 PLVAP PYGO2 MXD3 GMNN GPIHBP1 NKAPL SMG9 DIPK2B SLC25A22 RACGAP1 GABRD SLC19A1 DDX41 ARHGAP31 GPM6A SPC24 NYNRIN FLVCR1 PPOX TMEM220 GSTM3 ABCA10 AP5Z1 DCTN2 MYZAP NR2C2AP TTC28 FCN2 FAM13A PLAC9 LRFN1 CPSF3 TEX11 C8orf33 NEK2 MYBL2

Column: pone.0263171.s006.xls-My_Worksheet-Unnamed_4
Caption: the analysis target and classification model, with three stable relevant genes being the maximum (**S3 Table**)  Genes sorted in a descending order in 19 iterations.(XLS)  Click here for additional data file
Genes (5): PKMYT1 TSLP CCL14 CCNB1 SPRY2

Column: pone.0263171.s006.xls-My_Worksheet-Unnamed_5
Genes (17): DBF4 CCNB1 PCNA PTTG1 LIFR ZBTB16 PIK3R1 CCL28 BUB1B PKMYT1 TSLP FGF1 SPRY2 CXCL2 CDC25C LEP CCL14

Column: pone.0263171.s006.xls-My_Worksheet-Unnamed_6
Genes (35): PTTG1 PPARG DBF4 FOS LIFR FOXO1 LEP BUB1B FZD7 CDC25C NGFR CDC20 CCL14 CCNB1 PIK3R1 TGFBR2 LAMA3 CDC7 IGF1 IL11RA CXCL12 CXCL2 EPAS1 STAT5B SPRY1 CX3CL1 ZBTB16 FGF1 KIT JUN SPRY2 TSLP PCNA PKMYT1 CCL28

Column: pone.0263171.s006.xls-My_Worksheet-Unnamed_7
Genes (41): SPRY2 NGFR IGF1 CCNA2 LEP LIFR CXCL12 FOS FZD7 STAT5B BUB1 FGF1 EDA STAT5A CDC7 PKMYT1 ZBTB16 PPARG DBF4 JUN CHEK1 CDK1 CCNB1 TGFBR2 LAMA3 PCNA TNFRSF10D LEPR CX3CL1 CDC20 CCL14 CCL28 CXCL2 TSLP PTTG1 CDC25C BUB1B PIK3R1 SPRY1 KIT EPAS1

Column: pone.0263171.s006.xls-My_Worksheet-Unnamed_8
Genes (44): PTTG1 SPRY2 GHR PDGFA FOS CCL14 MAPK10 TGFBR2 CCNA2 E2F1 DBF4 CDC25C EPAS1 CX3CL1 CCNE2 PCNA EDA CCNB1 CDC20 PPARG JUN LEP TSLP ZBTB16 FOXO1 IL11RA CXCL2 CCNB2 NGFR CCL28 CHEK1 FZD7 STAT5B SPRY1 FGF1 FZD4 PIK3R1 LIFR IGF1 KIT PKMYT1 CDC7 ORC6 LAMA3

Column: pone.0263171.s006.xls-My_Worksheet-Unnamed_9
Genes (45): STAT5B CXCL12 SPRY1 FGF1 DBF4 PPARG FZD4 NGFR FZD7 CDC7 FOS SPRY2 ZBTB16 LEPR PTCH1 CCL14 CHEK1 LAMA3 CDC25C EPAS1 BUB1B KIT JUN CDK1 CCNB2 PDGFA PKMYT1 E2F1 ORC6 CXCL2 CCNB1 CCL28 STAT5A CCNE2 LIFR CX3CL1 GHR EDA PCNA TSLP PIK3R1 PTTG1 CCNA2 FOXO1 LEP

Column: pone.0263171.s006.xls-My_Worksheet-Unnamed_10
Genes (45): CDC7 CDC20 TSLP FGF1 CXCL12 PKMYT1 SPRY1 CDK1 TGFBR2 BUB1 ORC6 KIT CCL14 DBF4 CDC25C LAMA3 LAMB3 CXCL2 CCNB1 LIFR CCNA2 E2F1 CCNE2 JUN PLK1 GHR LEPR PCNA SPRY2 EPAS1 LEP FOS CX3CL1 IGF1 PPARG PIK3R1 NGFR STAT5B CCL28 ZBTB16 PTTG1 PDGFA FZD7 BUB1B CCNB2

Column: pone.0263171.s006.xls-My_Worksheet-Unnamed_11
Genes (43): FOXO1 EPAS1 SPRY2 STAT5B PIK3R1 CDK1 PPARG E2F1 CDC20 STAT5A PLK1 CDC7 TSLP JUN CCL28 CCNB2 CHEK1 IGF1 FOS CCL14 GHR CXCL2 PTTG1 FZD7 EDA CX3CL1 LEP TGFBR2 KIT CXCL12 FZD4 CDC25C DBF4 BUB1B ZBTB16 CCNB1 PCNA LAMA3 CCNE2 SPRY1 FGF1 CCNA2 LIFR

Column: pone.0263171.s006.xls-My_Worksheet-Unnamed_12
Genes (51): PLK1 CCNA2 ESPL1 CX3CL1 LAMA3 STAT5A TGFBR2 MAPK10 CDC25C CCL14 EPAS1 CCNB2 LEP SPRY1 SPRY2 CDC20 KIT CCNE2 JUN EDA CDC7 GHR PIK3R1 LAMB3 FZD4 TSLP ZBTB16 CDK1 FZD7 PPARG LEPR BUB1 IL11RA CHEK1 CXCL2 BUB1B ORC6 FGF1 STAT5B CCNB1 FOS LIFR PTTG1 PDGFA FOXO1 PCNA CXCL12 E2F1 DBF4 CCL28 IGF1

Column: pone.0263171.s006.xls-My_Worksheet-Unnamed_13
Genes (47): FOXO1 ZBTB16 BUB1 DBF4 CCNA2 CDC20 FOS BUB1B LIFR PDGFA ORC6 PCNA LEP SPRY2 FZD4 TSLP PIK3R1 PKMYT1 GHR KIT NGFR CDC25C RUNX1T1 EDA CHEK1 CXCL12 IL11RA PTTG1 EPAS1 STAT5B CCNB1 CCL28 LAMA3 CDK1 PPARG MAPK10 CCL14 SPRY1 FGF1 FZD7 IGF1 CX3CL1 LAMB3 TGFBR2 CCNE2 CCNB2 E2F1

Column: pone.0263171.s006.xls-My_Worksheet-Unnamed_14
Genes (54): FZD4 DBF4 CCNB2 MAPK10 SPRY1 PLD1 EPAS1 CCNB1 CCNA2 STAT5A SPRY2 TSLP EDA LAMB3 RUNX1T1 TTK STAT5B PDGFA FOS PLK1 FGF1 BUB1B ORC6 CCNE2 CXCL2 TGFBR2 GHR CDK1 LIFR PIK3R1 PCNA CCL28 PPARG KIT IGF1 LAMA3 CCL14 CHEK1 PKMYT1 E2F1 IL11RA PTTG1 ESPL1 TNFRSF10D NGFR CDC25C LEPR CXCL12 FZD7 CDC7 FGF2 ZBTB16 CX3CL1 LEP

Column: pone.0263171.s006.xls-My_Worksheet-Unnamed_15
Genes (56): STAT5A LAMA3 DBF4 TSLP ESPL1 PTTG1 IL11RA CCNB2 FZD7 FZD4 LEP RUNX1T1 CXCL2 LIFR PIK3R1 SPRY2 PLK1 CCL28 CDC25C EDA ORC6 LAMB3 SPRY1 FOS FGF1 MAPK10 ZBTB16 FOXO1 CHEK1 CCNA2 CX3CL1 CDC7 PDGFA TTK PPARG KIT PTCH1 GHR CXCL12 CDK1 CCNB1 PKMYT1 TGFBR2 NGFR FGF2 EPAS1 CCNE2 BUB1B PLD1 PCNA STAT5B BUB1 TNFRSF10D CDC20 CCL14 LEPR

Column: pone.0263171.s006.xls-My_Worksheet-Unnamed_16
Genes (54): FOS SPRY1 E2F1 CCNB1 CHEK1 CXCL2 PTCH1 LIFR ESPL1 CCL14 CCNB2 STAT5B ORC6 FGF2 CDC25C STAT5A IL11RA TNFRSF10D CX3CL1 FZD4 CCL28 JUN CDC20 CDC7 PKMYT1 NGFR ZBTB16 FZD7 PDGFA PLD1 FOXO1 SPRY2 EDA PCNA LEP BUB1B CCNA2 PIK3R1 IGF1 TSLP KIT BUB1 GHR DBF4 EPAS1 LEPR CDK1 PPARG FGF1 CCNE2 CXCL12 LAMA3 LAMB3 MAPK10

Column: pone.0263171.s006.xls-My_Worksheet-Unnamed_17
Genes (55): NGFR FZD7 GHR MAPK10 LEP CDC25C CXCL12 PDGFA PTCH1 TNFRSF10D PKMYT1 DBF4 LIFR LEPR RUNX1T1 CHEK1 FOXO1 CCNB1 FZD4 STAT5B FGF2 PCNA CCL28 LAMA3 FOS JUN TTK IL11RA SPRY2 CCL14 BUB1 CCNA2 PLK1 CCNB2 CCNE2 E2F1 IGF1 CDK1 LAMB3 PIK3R1 CDC20 KIT ZBTB16 CXCL2 BUB1B EDA SPRY1 TSLP PTTG1 EPAS1 ORC6 CDC7 CX3CL1 FGF1 PPARG

Column: pone.0263171.s006.xls-My_Worksheet-Unnamed_18
Genes (54): PDGFA FZD4 CCNB1 CXCL2 CX3CL1 CXCL12 CCNE2 FZD7 SPRY1 ORC6 CCL14 LEP PTTG1 ESPL1 NGFR TTK TNFRSF10D CDC7 FGF1 FOS FGF2 BUB1 TGFBR2 PCNA PKMYT1 ZBTB16 IGF1 PIK3R1 IL11RA PLK1 PPARG PTCH1 JUN CDC20 CCL28 DBF4 CCNA2 KIT MAPK10 CHEK1 E2F1 LIFR BUB1B LEPR EDA SPRY2 CCNB2 EPAS1 RUNX1T1 FOXO1 CDC25C STAT5B LAMB3 LAMA3

Column: pone.0263171.s006.xls-My_Worksheet-Unnamed_19
Genes (53): TGFBR2 CHEK1 CCNE2 LIFR TNFRSF10D E2F1 PTTG1 MAPK10 ESPL1 PTCH1 EPAS1 CDK1 JUN CX3CL1 LAMA3 CCNB1 ORC6 GHR PPARG CDC25C CCL28 CXCL12 PIK3R1 CCNA2 PCNA EDA NGFR FZD4 FGF2 FOXO1 LEPR SPRY2 KIT TTK IL11RA SPRY1 PLK1 CXCL2 BUB1B BUB1 CDC7 CCNB2 LEP DBF4 ZBTB16 STAT5A CDC20 PKMYT1 FOS RUNX1T1 FGF1 FZD7 STAT5B

Column: pone.0263171.s006.xls-My_Worksheet-Unnamed_20
Genes (54): NGFR STAT5B IGF1 PCNA E2F1 FOXO1 CCL28 CHEK1 CDC20 PDGFA PLK1 LAMB3 PLD1 DBF4 ORC6 KIT FOS TNFRSF10D BUB1B ESPL1 FGF1 LEPR PIK3R1 JUN FGF2 PPARG SPRY2 CDC7 CX3CL1 LAMA3 EDA IL11RA FZD4 LIFR CXCL2 ZBTB16 CCL14 PKMYT1 GHR CCNE2 RUNX1T1 SPRY1 MAPK10 CXCL12 FZD7 PTCH1 CCNB1 CCNB2 BUB1 CDC25C PTTG1 STAT5A LEP CDK1

Column: pone.0263171.s006.xls-My_Worksheet-Unnamed_21
Genes (54): CCNB2 DBF4 GHR IL11RA STAT5B CXCL12 FZD7 CCNB1 CDC7 CX3CL1 JUN FZD4 IGF1 LEPR LIFR SPRY2 CCNE2 LAMB3 EDA LAMA3 CDC20 RUNX1T1 EPAS1 PDGFA PIK3R1 FOS TNFRSF10D PKMYT1 ORC6 CDK1 PPARG MAPK10 SPRY1 CXCL2 BUB1 TGFBR2 CDC25C CHEK1 CCNA2 FOXO1 KIT FGF1 PLK1 TTK CCL14 PTTG1 CCL28 PCNA PTCH1 BUB1B LEP TSLP FGF2 ESPL1

Column: pone.0263171.s006.xls-My_Worksheet-Unnamed_22
Genes (56): CDC20 CDK1 PPARG MAPK10 LEP SPRY1 PKMYT1 IGF1 FZD7 PTCH1 FGF1 STAT5A CCNB2 LAMA3 ZBTB16 CHEK1 DBF4 FZD4 CCL28 CDC25C CDC7 CXCL2 CCNA2 RUNX1T1 JUN FOXO1 PTTG1 CCNE2 PLD1 PLK1 LIFR ESPL1 CCNB1 KIT ORC6 EDA SPRY2 LEPR NGFR CCL14 GHR CXCL12 TNFRSF10D FGF2 EPAS1 IL11RA BUB1B CX3CL1 TTK PIK3R1 FOS E2F1 BUB1 LAMB3 STAT5B PDGFA

Column: pone.0263171.s006.xls-My_Worksheet-Unnamed_23
Genes (56): E2F1 CCL28 CX3CL1 PLK1 ORC6 PPARG LAMA3 CXCL12 BUB1 TNFRSF10D LIFR FGF1 PTTG1 FOS FGF2 CCNE2 PKMYT1 CCNB2 CDC20 IGF1 ESPL1 SPRY2 CDK1 FZD4 LEPR CDC7 CCL14 CCNB1 EPAS1 KIT TGFBR2 STAT5B CCNA2 FZD7 CHEK1 STAT5A PDGFA FOXO1 CDC25C RUNX1T1 TTK EDA PTCH1 LEP ZBTB16 GHR JUN PLD1 PIK3R1 MAPK10 DBF4 SPRY1 CXCL2 IL11RA TSLP PCNA

Column: pone.0263171.s006.xls-My_Worksheet-Unnamed_24
Genes (54): IGF1 DBF4 CX3CL1 BUB1B CDC20 LEPR KIT PCNA CXCL12 CDC7 LEP EPAS1 PKMYT1 CCL14 FOS CHEK1 FGF1 CCNE2 RUNX1T1 IL11RA ZBTB16 JUN CDK1 PPARG FZD7 FGF2 ORC6 TTK ESPL1 STAT5B E2F1 PLK1 PIK3R1 FOXO1 NGFR PTCH1 CXCL2 GHR CCL28 CCNB2 TNFRSF10D CCNB1 SPRY1 FZD4 BUB1 MAPK10 SPRY2 LAMA3 EDA PDGFA STAT5A CDC25C PTTG1 CCNA2

Column: pone.0263171.s006.xls-My_Worksheet-Unnamed_25
Genes (56): NGFR CHEK1 CCL28 TTK LAMA3 LEPR JUN EPAS1 STAT5A SPRY2 KIT PKMYT1 PIK3R1 CDC20 CCNE2 ZBTB16 CCNB2 FZD7 CX3CL1 LIFR PCNA CCNA2 ESPL1 FGF1 TNFRSF10D PLD1 FZD4 CDC7 FOS CCNB1 CDC25C DBF4 PTCH1 SPRY1 CXCL2 BUB1B RUNX1T1 PLK1 E2F1 CDK1 LEP FOXO1 PPARG IGF1 LAMB3 MAPK10 GHR BUB1 PTTG1 FGF2 IL11RA STAT5B PDGFA CXCL12 ORC6 EDA

Column: pone.0263171.s006.xls-My_Worksheet-Unnamed_26
Genes (54): EPAS1 FOXO1 FZD4 CDK1 CHEK1 IGF1 LEP TGFBR2 FZD7 STAT5B MAPK10 FGF2 PIK3R1 PLD1 ESPL1 CCL28 PPARG CCNB2 RUNX1T1 CCNB1 PDGFA KIT CDC25C LIFR LAMA3 LEPR TTK STAT5A BUB1B CX3CL1 CCNE2 FGF1 E2F1 GHR DBF4 CCL14 PCNA CXCL2 CDC20 PTTG1 SPRY1 FOS ORC6 JUN LAMB3 CCNA2 TNFRSF10D BUB1 ZBTB16 CXCL12 EDA CDC7 NGFR PLK1

Column: pone.0263171.s006.xls-My_Worksheet-Unnamed_27
Genes (54): IGF1 CHEK1 TGFBR2 PDGFA CXCL12 CCNB1 GHR CCL28 MAPK10 PCNA DBF4 LAMB3 CCNB2 IL11RA LAMA3 SPRY1 CDC20 CCNE2 CCL14 PTCH1 PKMYT1 CDC25C EPAS1 PIK3R1 PLK1 STAT5B FGF2 ORC6 FOXO1 PTTG1 EDA FZD7 BUB1 FZD4 RUNX1T1 LEPR ZBTB16 LIFR E2F1 PLD1 CX3CL1 CCNA2 CXCL2 STAT5A TNFRSF10D BUB1B ESPL1 FOS KIT CDC7 TTK CDK1 JUN LEP

Column: pone.0263171.s006.xls-My_Worksheet-Unnamed_28
Genes (55): BUB1B MAPK10 CXCL12 PPARG DBF4 PTTG1 CDC7 CCNB1 CDC25C PDGFA CDC20 TGFBR2 RUNX1T1 ZBTB16 CHEK1 CDK1 PLD1 CX3CL1 CCL14 PCNA CCNB2 PIK3R1 ESPL1 STAT5A PLK1 FOXO1 CCL28 BUB1 IGF1 PTCH1 LEPR FGF2 CCNE2 LAMA3 EPAS1 ORC6 NGFR STAT5B CCNA2 IL11RA KIT PKMYT1 LAMB3 TNFRSF10D FGF1 CXCL2 GHR E2F1 FZD7 TTK FZD4 LEP FOS EDA JUN

Column: pone.0263171.s006.xls-My_Worksheet-Unnamed_29
Genes (55): KIT FGF2 DBF4 BUB1B EDA CHEK1 PLD1 CCL14 PLK1 SPRY1 PIK3R1 NGFR LEPR TGFBR2 RUNX1T1 TNFRSF10D LEP IGF1 PPARG FZD4 SPRY2 CDC7 CCL28 CX3CL1 TTK LAMA3 PDGFA PCNA ORC6 CCNB1 CCNE2 CDC20 CDK1 FOXO1 IL11RA PKMYT1 ZBTB16 FOS PTCH1 CXCL12 STAT5B EPAS1 CCNA2 MAPK10 ESPL1 FZD7 LAMB3 E2F1 CDC25C FGF1 JUN CCNB2 BUB1 PTTG1 LIFR

Column: pone.0263171.s006.xls-My_Worksheet-Unnamed_30
Genes (55): CX3CL1 PDGFA TGFBR2 CDC7 FGF1 ORC6 FZD4 PLK1 FZD7 KIT BUB1 LEPR FOS ESPL1 CDC25C CCNA2 CCL28 EPAS1 CCNE2 EDA CXCL2 NGFR TNFRSF10D CCL14 PLD1 SPRY2 DBF4 RUNX1T1 LAMB3 MAPK10 CCNB1 ZBTB16 BUB1B PPARG CCNB2 LEP LAMA3 LIFR GHR FGF2 TTK STAT5B SPRY1 PTCH1 PCNA CHEK1 FOXO1 IGF1 PTTG1 JUN PIK3R1 CDC20 CXCL12 STAT5A CDK1

Column: pone.0263171.s006.xls-My_Worksheet-Unnamed_31
Genes (55): PTTG1 CDC20 PCNA CCNA2 LIFR SPRY2 CHEK1 IGF1 LAMA3 STAT5B LEP CCNB2 SPRY1 ORC6 ESPL1 TGFBR2 LAMB3 CCNE2 PTCH1 CXCL2 ZBTB16 CDC7 FOXO1 PLK1 EDA PKMYT1 STAT5A LEPR FZD7 PIK3R1 RUNX1T1 IL11RA EPAS1 CCL14 FGF2 CXCL12 GHR JUN TTK CDK1 PLD1 PDGFA CDC25C BUB1 E2F1 BUB1B KIT PPARG DBF4 TNFRSF10D MAPK10 CCNB1 FOS CX3CL1 FGF1

Column: pone.0263171.s006.xls-My_Worksheet-Unnamed_32
Genes (53): EDA PDGFA CHEK1 CCNE2 LAMA3 LAMB3 ESPL1 E2F1 STAT5B MAPK10 CCL14 FOXO1 CXCL12 CDK1 IGF1 FGF2 SPRY1 PIK3R1 TTK PPARG CCNA2 CCL28 BUB1B PKMYT1 CCNB2 RUNX1T1 CX3CL1 KIT GHR PLD1 PTTG1 CDC25C PLK1 FOS STAT5A CCNB1 TGFBR2 PCNA BUB1 TNFRSF10D LEP LIFR ORC6 IL11RA CXCL2 FGF1 CDC7 JUN FZD4 DBF4 CDC20 ZBTB16 PTCH1

Column: pone.0263171.s006.xls-My_Worksheet-Unnamed_33
Genes (52): DBF4 RUNX1T1 CCL28 PDGFA LAMB3 FZD4 FGF2 CCNB2 STAT5B EPAS1 FZD7 PLK1 CCNE2 PLD1 IL11RA PIK3R1 E2F1 ESPL1 TNFRSF10D CHEK1 LAMA3 MAPK10 JUN CCNA2 FGF1 FOS IGF1 GHR ORC6 LEPR STAT5A CDC20 CCNB1 LEP CDC25C PTTG1 TTK NGFR CXCL12 EDA PTCH1 CDC7 BUB1 CXCL2 FOXO1 KIT SPRY1 ZBTB16 SPRY2 CDK1 BUB1B TGFBR2

Column: pone.0263171.s006.xls-My_Worksheet-Unnamed_34
Genes (53): BUB1B IGF1 TGFBR2 CHEK1 NGFR TNFRSF10D JUN PTCH1 STAT5B FOS CCNA2 EDA MAPK10 PLD1 CDK1 EPAS1 SPRY2 BUB1 CCNB1 STAT5A KIT ZBTB16 IL11RA CCL14 ORC6 LAMA3 PLK1 CDC7 FOXO1 LEPR CXCL12 ESPL1 FZD7 RUNX1T1 CDC20 PTTG1 LEP CDC25C GHR SPRY1 CCNB2 CX3CL1 FGF2 FZD4 PCNA TTK PDGFA DBF4 E2F1 CXCL2 PIK3R1 LAMB3 CCNE2

Column: pone.0263171.s006.xls-My_Worksheet-Unnamed_35
Genes (51): TTK CX3CL1 ESPL1 FZD4 TGFBR2 FGF1 PTTG1 DBF4 LAMA3 CDC20 CHEK1 CCNB2 SPRY1 CDC25C STAT5B MAPK10 ZBTB16 BUB1B NGFR PLK1 PTCH1 CDK1 FOXO1 E2F1 TNFRSF10D PLD1 FGF2 FZD7 PDGFA CDC7 GHR IL11RA CCNA2 RUNX1T1 ORC6 IGF1 BUB1 LEP CCNE2 PCNA LAMB3 PPARG PKMYT1 CXCL2 KIT JUN FOS CCNB1 STAT5A EPAS1 CXCL12

Column: pone.0263171.s006.xls-My_Worksheet-Unnamed_36
Genes (55): CCL14 STAT5B EPAS1 PDGFA RUNX1T1 PTTG1 BUB1 STAT5A NGFR DBF4 IL11RA ESPL1 FGF2 CCNB1 TNFRSF10D PKMYT1 SPRY2 CDC7 PCNA CHEK1 CDC20 TSLP ORC6 MAPK10 LAMB3 TGFBR2 PPARG IGF1 SPRY1 EDA CDK1 FOXO1 LAMA3 CCNE2 FOS CCNA2 PIK3R1 PLK1 CXCL12 CXCL2 ZBTB16 GHR FZD7 KIT E2F1 PTCH1 TTK BUB1B CDC25C FZD4 FGF1 LEPR CCNB2 JUN PLD1

Column: pone.0263171.s006.xls-My_Worksheet-Unnamed_37
Genes (52): CCL14 NGFR PLK1 ZBTB16 CDC20 CDC25C LAMA3 CXCL12 PCNA ESPL1 EPAS1 CCNB1 CXCL2 FOS MAPK10 IGF1 LEP CHEK1 ORC6 CDC7 TTK BUB1 PTCH1 RUNX1T1 CCNA2 CCNE2 FGF2 STAT5A FZD7 LAMB3 EDA PDGFA CX3CL1 PLD1 CCNB2 SPRY1 KIT PPARG TGFBR2 GHR DBF4 E2F1 PTTG1 CDK1 BUB1B LEPR TNFRSF10D FGF1 FOXO1 FZD4 PIK3R1 JUN

Column: pone.0263171.s006.xls-My_Worksheet-Unnamed_38
Genes (53): IGF1 FGF2 RUNX1T1 ESPL1 GHR CDC25C CX3CL1 E2F1 TTK FZD4 CCNB1 IL11RA PPARG CCL28 CXCL12 PIK3R1 CCNB2 TGFBR2 PLK1 DBF4 PTCH1 BUB1B CDC20 STAT5A CCNE2 STAT5B LAMA3 PCNA PKMYT1 TNFRSF10D LEP PTTG1 FZD7 CDK1 CCNA2 FOXO1 PDGFA CHEK1 ZBTB16 EPAS1 EDA LEPR MAPK10 CDC7 ORC6 FGF1 LAMB3 SPRY1 JUN BUB1 CCL14 PLD1 KIT

Column: pone.0263171.s006.xls-My_Worksheet-Unnamed_39
Genes (53): SPRY1 TNFRSF10D CCL14 LEP BUB1 PCNA PLK1 CCNB2 DBF4 PDGFA KIT JUN CCNB1 ZBTB16 ESPL1 CCNE2 FOS FGF2 STAT5B CXCL2 FGF1 PKMYT1 CXCL12 EDA PTTG1 LEPR CDC20 FZD4 CDC25C CCL28 GHR STAT5A BUB1B TTK CCNA2 CDC7 PPARG IL11RA RUNX1T1 EPAS1 PLD1 CHEK1 CDK1 FOXO1 IGF1 TGFBR2 NGFR ORC6 PTCH1 FZD7 MAPK10 LAMB3 E2F1

Column: pone.0263171.s006.xls-My_Worksheet-Unnamed_40
Genes (54): FGF1 LEPR PCNA CXCL12 PTTG1 TGFBR2 DBF4 E2F1 CDC20 CHEK1 CCNA2 PDGFA PLK1 LAMB3 FOXO1 IL11RA TTK FZD4 ORC6 PLD1 STAT5B ZBTB16 EDA PPARG BUB1B ESPL1 SPRY1 GHR JUN MAPK10 LEP CCNE2 CXCL2 CCNB1 CCL14 LAMA3 TNFRSF10D BUB1 FZD7 CDK1 NGFR PTCH1 CDC7 RUNX1T1 KIT CCNB2 CDC25C IGF1 PIK3R1 PKMYT1 EPAS1 STAT5A FOS FGF2

Column: pone.0263171.s006.xls-My_Worksheet-Unnamed_41
Genes (54): IGF1 RUNX1T1 PIK3R1 FOS CXCL2 CXCL12 PKMYT1 GHR BUB1B EPAS1 CX3CL1 STAT5A BUB1 FZD7 SPRY1 FOXO1 CDC20 IL11RA TTK KIT LAMB3 CDC7 E2F1 SPRY2 PTTG1 PLD1 CHEK1 PTCH1 JUN CDC25C ORC6 ESPL1 FGF1 ZBTB16 TGFBR2 CCNB1 PLK1 FGF2 STAT5B PDGFA CCNE2 LEPR CCNA2 PPARG PCNA LEP EDA NGFR FZD4 TNFRSF10D CDK1 CCNB2 CCL28 MAPK10

Column: pone.0263171.s006.xls-My_Worksheet-Unnamed_42
Genes (51): CCNE2 ZBTB16 CHEK1 PTTG1 FGF1 JUN TTK DBF4 IGF1 BUB1B CDC25C LEP STAT5B ORC6 FZD7 LAMA3 IL11RA PIK3R1 RUNX1T1 NGFR EDA LEPR CCL14 CCNA2 PLD1 E2F1 FOXO1 CDK1 PCNA FGF2 TGFBR2 PLK1 CCNB1 PTCH1 FOS PDGFA TNFRSF10D CDC20 FZD4 CCNB2 CDC7 KIT ESPL1 SPRY1 CXCL2 MAPK10 GHR BUB1 LAMB3 CX3CL1 EPAS1

Column: pone.0263171.s006.xls-My_Worksheet-Unnamed_43
Genes (54): CDK1 ZBTB16 LAMB3 BUB1 PDGFA FGF1 PKMYT1 CCNB2 STAT5B CXCL2 CHEK1 CDC25C SPRY2 FGF2 PPARG MAPK10 CCL14 BUB1B CDC7 PLD1 PIK3R1 PLK1 DBF4 PCNA SPRY1 PTCH1 EDA LAMA3 LEP PTTG1 CCNB1 EPAS1 TGFBR2 KIT FOS TTK JUN CCNE2 ORC6 CCNA2 CX3CL1 LEPR IGF1 CXCL12 GHR E2F1 TNFRSF10D IL11RA RUNX1T1 FZD4 STAT5A FOXO1 ESPL1 FZD7

Column: pone.0263171.s006.xls-My_Worksheet-Unnamed_44
Genes (53): CCNE2 BUB1 TGFBR2 IGF1 PTCH1 CCL14 SPRY1 FOS STAT5B CCNA2 IL11RA CCNB2 FOXO1 CHEK1 CDC20 FGF2 CXCL2 ZBTB16 PTTG1 CDC7 BUB1B PIK3R1 PKMYT1 TTK RUNX1T1 E2F1 LEPR EPAS1 CDC25C PCNA CDK1 PLD1 EDA NGFR LAMA3 LAMB3 TNFRSF10D CCL28 FZD7 CX3CL1 KIT MAPK10 PDGFA JUN PLK1 DBF4 CXCL12 FZD4 PPARG GHR ORC6 CCNB1 ESPL1

Column: pone.0263171.s006.xls-My_Worksheet-Unnamed_45
Genes (53): CCL14 NGFR PTTG1 CCNB1 CXCL2 CDC7 CCNE2 JUN PCNA KIT TTK FGF2 GHR CDC20 LEPR PIK3R1 CCNA2 CDC25C TNFRSF10D ESPL1 IGF1 FOXO1 RUNX1T1 E2F1 ZBTB16 TGFBR2 CX3CL1 LEP STAT5A CXCL12 BUB1B PTCH1 ORC6 PDGFA PLD1 FZD4 FGF1 MAPK10 SPRY1 STAT5B FZD7 BUB1 EPAS1 PLK1 DBF4 PKMYT1 LAMB3 PPARG LAMA3 IL11RA CHEK1 CDK1 FOS

Column: pone.0263171.s006.xls-My_Worksheet-Unnamed_46
Genes (55): IGF1 LAMB3 PTTG1 PLD1 CCNA2 PIK3R1 STAT5A CDC20 FGF1 E2F1 CDC25C FZD4 BUB1B LEP ORC6 FOXO1 BUB1 CCL14 PPARG PTCH1 PLK1 PKMYT1 TTK FGF2 CDC7 CXCL2 LEPR PCNA CCNB2 FZD7 CHEK1 CCNB1 CCNE2 JUN ESPL1 TGFBR2 EDA EPAS1 CCL28 GHR CDK1 RUNX1T1 STAT5B ZBTB16 SPRY1 KIT CX3CL1 CXCL12 TNFRSF10D PDGFA DBF4 MAPK10 LAMA3 IL11RA FOS

Column: pone.0263171.s006.xls-My_Worksheet-Unnamed_47
Genes (53): RUNX1T1 PPARG EDA FGF2 JUN ESPL1 PLD1 CCNA2 CX3CL1 PTCH1 TGFBR2 CCNB2 CDC7 TTK CDC20 NGFR FOXO1 LEP MAPK10 DBF4 SPRY1 CCNE2 LAMA3 CHEK1 PKMYT1 CDK1 BUB1 PIK3R1 ORC6 PTTG1 STAT5A LAMB3 IGF1 GHR IL11RA PLK1 CCL14 CXCL12 FOS FZD4 TNFRSF10D FZD7 STAT5B FGF1 PCNA PDGFA EPAS1 E2F1 CDC25C ZBTB16 BUB1B LEPR KIT

Column: pone.0263171.s006.xls-My_Worksheet-Unnamed_48
Genes (54): BUB1 TNFRSF10D KIT FOXO1 CCNA2 LEP FGF1 CXCL2 PLK1 PKMYT1 CCNE2 CCNB1 PPARG CDC25C CX3CL1 RUNX1T1 GHR TTK CCL14 STAT5B IGF1 ESPL1 DBF4 E2F1 JUN FGF2 LAMB3 IL11RA CHEK1 ZBTB16 MAPK10 PCNA NGFR PIK3R1 PDGFA FZD7 CCNB2 ORC6 STAT5A CDC20 EPAS1 TGFBR2 PTCH1 CDC7 FZD4 SPRY1 CDK1 CXCL12 LEPR EDA PLD1 BUB1B PTTG1 FOS

Column: pone.0263171.s006.xls-My_Worksheet-Unnamed_49
Genes (55): PTTG1 CDK1 CXCL12 PLK1 DBF4 MAPK10 EPAS1 ESPL1 TGFBR2 CCNB1 ZBTB16 BUB1 CDC25C FGF1 TNFRSF10D KIT PPARG CXCL2 FOS LAMB3 CCL28 FGF2 PCNA IGF1 PLD1 NGFR BUB1B FZD4 CCNE2 SPRY1 PDGFA CDC7 RUNX1T1 PIK3R1 GHR EDA FZD7 LEPR CCNA2 TTK STAT5A JUN LAMA3 E2F1 LEP FOXO1 CCNB2 CCL14 IL11RA CHEK1 CDC20 PTCH1 ORC6 CX3CL1 STAT5B

Column: pone.0263171.s006.xls-My_Worksheet-Unnamed_50
Genes (54): CXCL12 PTCH1 FZD7 TNFRSF10D LAMA3 PLK1 CCNB1 BUB1 PLD1 PDGFA IL11RA PIK3R1 FGF1 CX3CL1 FGF2 SPRY1 EDA LEP PTTG1 RUNX1T1 CCNA2 PKMYT1 FOS BUB1B LAMB3 EPAS1 FOXO1 ORC6 TTK CCL28 KIT CXCL2 PCNA CCNE2 CDC7 DBF4 PPARG FZD4 JUN IGF1 CCNB2 STAT5B LEPR ESPL1 STAT5A E2F1 GHR TGFBR2 CHEK1 ZBTB16 CDC25C NGFR MAPK10 CCL14

Column: pone.0263171.s006.xls-My_Worksheet-Unnamed_51
Genes (51): CX3CL1 PLD1 FGF1 FZD7 STAT5A CCNA2 PTTG1 PDGFA CDC20 CXCL12 TNFRSF10D SPRY1 GHR CCNB1 CCNB2 PCNA CCL28 ESPL1 FOXO1 LEPR TGFBR2 STAT5B KIT CDC25C LAMB3 CHEK1 ZBTB16 BUB1B PLK1 FZD4 E2F1 LEP IL11RA FOS CCL14 PTCH1 IGF1 NGFR BUB1 PPARG MAPK10 DBF4 CXCL2 FGF2 EDA CCNE2 ORC6 CDK1 RUNX1T1 LAMA3 TTK

Column: pone.0263171.s006.xls-My_Worksheet-Unnamed_52
Genes (50): PDGFA PLD1 PTCH1 BUB1B KIT IGF1 MAPK10 ORC6 E2F1 PLK1 TNFRSF10D CDK1 DBF4 CXCL12 CDC7 CDC25C CCNB1 STAT5B EDA LEPR CCNA2 CCL14 IL11RA CDC20 CCL28 STAT5A PCNA SPRY1 LAMB3 ZBTB16 RUNX1T1 TGFBR2 FOS EPAS1 FGF1 CCNB2 FZD7 PPARG CXCL2 BUB1 NGFR PIK3R1 ESPL1 TTK GHR CHEK1 FOXO1 FGF2 FZD4 JUN

Column: pone.0263171.s006.xls-My_Worksheet-Unnamed_53
Genes (50): FGF1 LAMB3 IGF1 TGFBR2 RUNX1T1 EDA PIK3R1 PCNA DBF4 PPARG FOS LAMA3 FZD7 ORC6 CCNB2 PLK1 CCL14 FOXO1 JUN FZD4 PKMYT1 GHR CCNE2 IL11RA EPAS1 CXCL2 PTCH1 CCL28 NGFR FGF2 CCNA2 PTTG1 CX3CL1 MAPK10 STAT5A CDK1 CDC25C ESPL1 SPRY1 TNFRSF10D BUB1 PDGFA BUB1B ZBTB16 CXCL12 TTK LEPR CCNB1 CHEK1 PLD1

Column: pone.0263171.s006.xls-My_Worksheet-Unnamed_54
Genes (52): TTK CHEK1 BUB1 TGFBR2 CCL28 PLK1 CDK1 BUB1B KIT PTCH1 RUNX1T1 PTTG1 ESPL1 NGFR TNFRSF10D STAT5B LEP CDC25C EDA FOS CCL14 IL11RA SPRY1 CDC20 ZBTB16 PIK3R1 LAMA3 PDGFA CXCL2 CCNB2 CXCL12 FZD4 PCNA EPAS1 IGF1 PPARG STAT5A CCNA2 DBF4 E2F1 PLD1 GHR CCNB1 LEPR FGF1 MAPK10 FOXO1 FZD7 ORC6 LAMB3 FGF2 JUN

Column: pone.0263171.s006.xls-My_Worksheet-Unnamed_55
Genes (53): FOXO1 STAT5B CCL14 BUB1B IL11RA FOS CCNA2 CCNB1 LAMB3 TGFBR2 MAPK10 CXCL12 FZD7 PCNA IGF1 FGF1 RUNX1T1 PDGFA CCNE2 ORC6 E2F1 KIT PLD1 SPRY1 TTK PLK1 PIK3R1 FGF2 CHEK1 ESPL1 CCNB2 CCL28 CDC7 PPARG FZD4 GHR PTTG1 CXCL2 STAT5A DBF4 BUB1 CX3CL1 TNFRSF10D NGFR LEPR PTCH1 EDA CDK1 CDC25C JUN LAMA3 ZBTB16 CDC20

Column: pone.0263171.s006.xls-My_Worksheet-Unnamed_56
Genes (50): FGF2 PPARG FGF1 FOS SPRY1 CCNE2 FZD4 EPAS1 EDA ORC6 TGFBR2 PTTG1 STAT5B GHR JUN CXCL2 CCNA2 PDGFA PCNA E2F1 LEP CCNB2 TTK FZD7 CCL28 PTCH1 MAPK10 CDK1 TNFRSF10D PIK3R1 ZBTB16 FOXO1 RUNX1T1 BUB1 CX3CL1 PKMYT1 CHEK1 NGFR IGF1 CDC20 PLD1 IL11RA CDC7 CCL14 LEPR STAT5A LAMB3 ESPL1 LAMA3 CCNB1

Column: pone.0263171.s006.xls-My_Worksheet-Unnamed_57
Genes (48): FZD4 BUB1B ORC6 CXCL2 CCNB1 PDGFA E2F1 CCNB2 NGFR CCL28 CCNE2 CXCL12 FZD7 STAT5B GHR PTTG1 LEPR PLD1 DBF4 LAMA3 IL11RA ZBTB16 JUN IGF1 TGFBR2 MAPK10 LAMB3 EDA PCNA EPAS1 SPRY1 RUNX1T1 ESPL1 PLK1 FOS CCL14 CDC25C TTK KIT FGF2 STAT5A TNFRSF10D FOXO1 CHEK1 PPARG PTCH1 PIK3R1 LEP

Column: pone.0263171.s006.xls-My_Worksheet-Unnamed_58
Genes (50): ESPL1 GHR DBF4 LAMB3 STAT5B CCL14 FGF2 FGF1 TTK SPRY1 CX3CL1 CDC7 TGFBR2 CXCL2 PTTG1 ORC6 PTCH1 CDC25C E2F1 BUB1 PLD1 MAPK10 PDGFA CCNA2 CHEK1 JUN RUNX1T1 EDA ZBTB16 TNFRSF10D IGF1 STAT5A KIT CCL28 FZD7 PIK3R1 LEPR CDC20 FOS BUB1B NGFR FZD4 CXCL12 EPAS1 IL11RA PCNA LEP FOXO1 PLK1 LAMA3

Column: pone.0263171.s006.xls-My_Worksheet-Unnamed_59
Genes (52): FZD7 DBF4 CDC20 CXCL12 BUB1 FOS ESPL1 CDK1 LEP EPAS1 TTK E2F1 CCNB2 IL11RA FGF1 PIK3R1 PPARG BUB1B PTCH1 JUN PLD1 IGF1 RUNX1T1 ORC6 CCNA2 LAMA3 CCNB1 STAT5A GHR CX3CL1 CCL14 LEPR EDA TGFBR2 TNFRSF10D PCNA STAT5B SPRY1 FZD4 CXCL2 PDGFA CDC7 FGF2 CCL28 CDC25C FOXO1 ZBTB16 PLK1 LAMB3 NGFR MAPK10 PKMYT1

Column: pone.0263171.s006.xls-My_Worksheet-Unnamed_60
Genes (50): EDA TGFBR2 EPAS1 CCL28 LAMB3 CCL14 TTK CHEK1 CDC25C CX3CL1 DBF4 GHR FZD7 ZBTB16 STAT5B BUB1B PIK3R1 FGF2 CCNA2 LEPR STAT5A MAPK10 IGF1 NGFR CCNB2 PTTG1 CXCL12 PTCH1 TNFRSF10D JUN PPARG CXCL2 FOXO1 PLK1 ESPL1 FGF1 E2F1 PDGFA PLD1 PCNA LAMA3 LEP KIT FOS RUNX1T1 SPRY1 ORC6 IL11RA CDC7 BUB1

Column: pone.0263171.s006.xls-My_Worksheet-Unnamed_61
Genes (53): CCNA2 PLK1 ORC6 FOXO1 TTK CCNE2 CDC20 DBF4 STAT5B CXCL12 CDK1 ZBTB16 CXCL2 ESPL1 KIT CDC25C RUNX1T1 CCNB2 IL11RA STAT5A EPAS1 JUN SPRY1 CX3CL1 TNFRSF10D BUB1B PLD1 FZD4 CHEK1 CCL14 PTTG1 GHR NGFR FOS LEP PPARG EDA TGFBR2 FGF2 PIK3R1 E2F1 FGF1 PDGFA LEPR LAMB3 BUB1 LAMA3 MAPK10 FZD7 IGF1 PCNA CCL28 PKMYT1

Column: pone.0263171.s006.xls-My_Worksheet-Unnamed_62
Genes (43): EDA STAT5A PPARG LEP MAPK10 NGFR CCL14 ZBTB16 PTCH1 RUNX1T1 STAT5B LAMA3 SPRY1 CCNB1 PDGFA LEPR LAMB3 CCNE2 TGFBR2 CDC25C CXCL12 CXCL2 EPAS1 ORC6 PLD1 FGF1 IL11RA TTK FOS PLK1 KIT FOXO1 FGF2 CCL28 CCNA2 BUB1 PIK3R1 GHR DBF4 CHEK1 E2F1 CX3CL1 TNFRSF10D
